Source: Rummagene, which extracts columns of genes from supplementary tables. Genes are given as human symbols even where the study used another organism, and not in the table's order.

Genes (117): ABL1 ASXL1 ASXL2 ATRX BCL11B BCL6 BCOR BCORL1 BRAF BRINP3 CALR CBL CCND3 CD79A CD79B CDC25C CDKN2A CDKN2B CEBPA CREBBP CRLF2 CSF1R CSF3R CTCF DDX41 DNM2 DNMT1 DNMT3A DOT1L EBF1 EED ELANE EP300 EPOR ERG ESR1 ETNK1 ETS1 ETV6 EZH2 FBXW7 FLT3 GATA1 GATA2 GATA3 HNRNPK HRAS IDH1 IDH2 IKZF1 IKZF3 IL7R JAK1 JAK2 JAK3 KDM6A KIT KMT2A KMT2C KMT2D KRAS LEF1 LYL1 MAP2K1 MPL MSH2 MSH6 MYB MYD88 NF1 NOTCH1 NPM1 NRAS NSD1 NSD2 NT5C2 PAX5 PDGFRA PHF6 PIK3R1 PRPF40B PRPF8 PTEN PTPN11 RAD21 RB1 RELN RPL10 RTEL1 RUNX1 SETBP1 SETD2 SF1 SF3A1 SF3B1 SH2B3 SMC1A SMC3 SRSF2 STAG2 STAT3 SUZ12 TAL1 TCF3 TERT TET2 TINF2 TLX1 TLX3 TP53 U2AF1 U2AF2 UBA2 USH2A USP7 WT1 ZRSR2
Column: v1.xml-TABLE_A1-Comprehensive_Hematologic_Malignancies_Panel; v1.xml-TABLE_A1-Unnamed_2

Genes (64): ALK APC ARID1A ASXL1 ATM BAP1 BARD1 BCOR BLM BRAF BRCA1 BRCA2 BRIP1 CBL CDKN1B CDKN2A CHEK2 CIC CREBBP CSF3R CTCF CTNNB1 DICER1 DNMT3A EPOR ETV6 FANCA GATA1 GATA2 IKZF1 IL7R JAK1 JAK2 JAK3 KEAP1 KMT2D KRAS MITF MPL MSH2 MSH6 MUTYH NF1 NF2 NOTCH1 PALB2 PAX5 PDGFRA PHF6 PRKAR1A PTEN PTPN11 RB1 RUNX1 SDHA SH2B3 SMARCA4 SMARCB1 TERT TP53 TSC1 TSC2 VHL WT1
Column: v1.xml-TABLE_A2-Somatic_Finding_gene

Paper: PMC7416724
